Paper: PMC10398896
Source: Rummagene, which extracts columns of genes from supplementary tables. Genes are given as human symbols even where the study used another organism, and not in the table's order.

Column: mbc-34-ar89-s002.xlsx-Sequencing_FigureA-Name
Caption: Click here for additional data file
Genes (739): CENPF, SPEN, ANO6, CCNE1, FTSJ1, ALKBH2, RPS6KA4, HOOK1, FHDC1, GPX2, VPS13C, CST5, SLC12A2, FAT2, APOL1, PCNX1, CLMP, PLEKHB1, MPZ, PPM1H, PLCB4, KLF4, CYSRT1, CTSV, TDRKH, ITGB6, MANBA, ING2, GRK3, LSM11, SAA2, MEOX1, MVB12A, UCHL1, AK4, FSCN1, SOD2, IFT172, FOXD1, LAPTM5, ERAP1, ZCWPW1, MACC1, NDRG2, SRGN, AHCYL1, SERPINB2, CYP1A1, KMT2C, STRIP2, GNA13, NFAT5, WDR55, PCED1B, PHACTR4, PITX1, NKX3-1, ADGRF5, CYP4F11, C20orf96, DKK1, VIPR1, PPP2R3A, CCP110, SELPLG, PORCN, TSC22D3, TCEANC, KMO, ZNF292, LPP, DOP1B, FGGY, NUAK2, PYROXD2, SLC28A3, COL13A1, TMEM238, NAGPA, ZNF789, SLC27A4, KLF2, COXFA4L2, ARHGEF28, PRSS36, PHLDA2, SDF2L1, AFAP1, MAB21L1, PMP22, ETV2, GNA15, IMP3, TSPAN2, SLC39A4, DEF6, ANKRD12, POU2F1, BRWD3, FBRSL1, FADD, CCSER2, FHIP1A, IGF2R, C8orf33, PANX2, CIMIP2A, P4HA1, APOBR, HIVEP1, VPS13D, AFF4, TANC2, TEDC2, ACACA, ERO1A, FZD3, E2F4, ETHE1, LUC7L2, CHST15, LCA5, HSD17B7, BLTP1, GFOD1, MSLN, SERPINE1, ZNF652, PRR7, FITM2, PKP3, HEG1, PDLIM3, C11orf91, MYO1B, DYNC1H1, BCL2L12, RYR2, ARHGAP10, ZNF26, PLOD2, DHDH, MIB1, IRX2, RIPOR2, CBR1, BBX, CLDN3, GPR3, APC2, BNIP3, MTCL2, MSRB2, DMXL1, MTUS1, SMIM14, ULBP1, FBP1, USP24, CCND3, RHEX, NUCKS1, ITGA7, TRIM36, NBEA, ZNF546, DRAM1, LCA5L, MARS2, REL, GAS2L1, CCNG2, DRD4, THAP8, HYAL2, TTBK2, VAV1, FRK, CHD6, PTPN14, MGAM, SPTB, TTLL1, MPDZ, DENND4C, TMPRSS2, DNAH5, C11orf24, BLMH, RNF19A, SPHK1, PTRH1, USO1, E2F5, LIFR, FRAS1, ANPEP, ARL4D, TPM1, APLF, VSIG10L, CLCF1, INPP1, ZC3H12C, IL12B, B3GAT3, ZNHIT2, LRMDA, MAML2, IL1R1, ZNF385C, ANKRD36B, LYSMD4, PTPRK, ANKRD24, TMEM106A, AEN, SVIL, DEGS2, PARP14, IGFBP3, UQCC4, PLPP3, IL17C, CNTN5, ADORA2B, TRIP6, SKIL, RBM14, IER3, IRAK3, ZNF628, SNCAIP, CAVIN3, RBM43, KRTCAP2, HSD11B2, WRAP53, CMTM3, SACK1H, LRRC37A, NR2F1, IL19, RPS6KB2, APOL2, GPR153, GUK1, ZMYM4, RARRES1, DDX39A, PRX, CD68, CDH5, MTMR4, C2, GNE, CHPF, PGBD4, SNX30, FOXA2, CCBE1, COQ5, CMKLR2, MKI67, SPOUT1, ZBTB10, HERC1, ACTR5, SLC7A7, TGFB3, SAA1, TTC22, FANCE, PTPRM, NAV2, ERCC1, ACTL10, TLNRD1, HUWE1, SMOC1, STK17A, PDK3, TMEM8B, MRPL53, CDR2L, EEPD1, CDT1, CFAP184, SLC45A1, BATF, PKD1L2, NAA60, PRKD3, ICAM1, SCARB2, CLDN4, PPARGC1B, DENND2B, RHOD, MMP28, DCLK2, NR3C2, MCOLN1, SLC9A7, DOCK7, FAAP100, MGAT5, PTX3, L3MBTL3, C9orf40, MIDN, TMEM147, S1PR3, JAK1, RGS14, UGGT1, TAGLN3, DPYSL2, LRWD1, GOLGB1, MSX2, CPAMD8, TRRAP, TNC, TPGS1, SRGAP2, ZDHHC17, RB1CC1, NYAP1, SERTAD1, HLX, EGLN1, RGMA, CLIC2, DUSP23, REST, MFSD12, CHAC2, HGH1, RDH13, FGD4, ZDBF2, ITGB8, SLC26A2, FOSL1, RWDD2A, SFN, NUDT17, PHIP, CCDC149, RPS6KA2, MGP, TBC1D2, WDR38, PIGZ, RIPOR3, SH3BGR, VLDLR, MYO5C, TIMP1, CNFN, NRN1L, MROH6, SPTLC3, ZBTB41, ACSF2, MYH10, ARID4B, MIB2, KIAA1958, BRWD1, NUPR1, MAP3K1, CKAP5, TRIM35, ALDH3A1, NLRP7, LRRC58, SPATA24, ACBD7, PCDH1, WASHC2C, NF1, SNAP47, TMEM223, CDK19, LMBRD2, NR5A2, SAMD4A, ATM, ACAD8, SORBS2, CHST11, SLC2A9, ALKBH6, TMC8, PPP1R9A, ABTB3, FOXN3, ACD, KLHL24, ARHGAP5, INO80D, WNT7B, BIRC3, ANKRD53, SYTL2, TMEM54, HGSNAT, LRRK2, CR2, CPM, SPRR2D, CBLC, UTRN, RDH16, SUSD2, C3, POU5F1B, CCL28, NICOL1, RASSF4, MOB3B, KMT2A, PDZK1, FUT4, CRISPLD2, PROSER2, MEX3A, ORMDL2, RNF144B, PABIR3, RPP25L, EEA1, PGAP4, PPP1R12B, RC3H1, LOXL2, NSUN3, ARHGAP35, NTN4, H1-5, SELENOM, TSPYL4, CREBRF, KRT222, LRBA, TRAPPC12, DISP1, ATP6V0B, ZNF444, PRMT2IP, FBXO17, KLF16, TAF1, KDM1A, SCAND1, ZC3H6, FGFBP1, DUSP6, CLMN, EBI3, KIAA1328, LPGAT1, TLR6, C19orf47, RNF126, PKMYT1, GLCE, WIPF3, USP2, SLC24A1, RIMOC1, ARRDC3, RASL10A, SUSD1, H2BC11, KLHL26, CCND2, CLIC4, IKZF1, VPS37B, RAB19, RSBN1, KIF5C, FERMT2, ZNF324, ATP1B1, ELL, ASB3, ZNF217, S100P, ENC1, APAF1, BTBD8, USP34, PJA1, SCAI, DPF1, VCPKMT, LETM1, PDF, ZNF296, ZNF213, FN1, CPD, ATP11C, F12, BMPER, KLHL4, BCS1L, ACVR2B, MUC2, MGAT4C, ZNF367, IL23A, VPS13B, SLC35G1, COMMD5, SSC4D, COL6A5, PSG5, PYGB, CDCA4, GOLGA4, JMY, ARHGAP39, TRPV6, TIAM2, STS, PIGH, F8A1, EOGT, SMG1, NOS2, ITPR2, ARHGAP31, FOXP1, RIN1, MDGA1, ROBO3, USP31, H6PD, IL18, USF3, ARHGAP26, FERRY3, MAPK8IP1, TCF4, POLN, EREG, MGAT4A, AUP1, PGM2L1, MARCO, MDN1, HTRA2, CCNO, TFAP2E, TRIM37, ZFP36L2, ZC2HC1A, RFLNB, ARFGEF3, SLC2A12, XRN1, RAB5IF, TGFA, EVA1A, SDC4, MMRN2, CCDC92, FRMD3, GPR161, ITGAV, TMOD1, ROBO1, INTS15, BCL2L11, EPHA1, POLI, NSMF, MALL, WDR83, SLC6A20, ZKSCAN1, COL1A2, PIK3C2A, SIPA1L1, MPV17L2, C1QTNF1, SLC38A5, TRAF4, SH3PXD2B, SNPH, IGFL1, PDE8A, ICOSLG, ZYG11B, TGFB2, CA8, CPA4, QTMAN, S100A16, CENATAC, PHLDA1, C19orf33, ZNF329, VNN2, CHMP3, KRT6C, C2CD4D, B3GNT3, NME3, TTC12, ANKRD16, THBD, EFNB2, ARHGEF40, SUCO, COQ4, ABHD14A, CNTLN, ARMH1, ELK4, SOX18, MED13L, HSPG2, RHOBTB3, ULBP3, FARSA, KIAA1549L, CRBN, BLTP3A, BID, IRAK2, BIRC6, LITAF, MDFI, CBX2, JDP2, SH3TC1, AKAP9, NIBAN1, SLFN5, LCK, SAMD12, ALPK3, SPNS1, ANKRD36, MNX1, PTPRD, BMI1, FAM171B, FNBP1L, LTBP2, OGFRL1, LIPC, BMPR2, MNS1, CFB, UBD, PDZK1IP1, TBX19, CBARP, MOB1B, DUS2, PNP, PRKDC, ALG3, APOL6, MAP1LC3B2, PARP4, CAPN15, NEURL3, CCDC22, TAS1R3, PLLP, PLCD3, NRG1, L1CAM, H2AC16, VPS13A, RNF213, MKRN3, SLC28A1, ZSCAN20, TMEM221, MRPL55, PCDHGA10, IL22RA1, CEACAM1, PCM1, PHACTR2, ABCA10, LRRC26, AREG, SLC35A4, HERC2, CRYBG3, TULP4, TRPM7, SYNE2, FAT4, SCD5, CDKN2A, CXCL17, SORT1, TNFRSF9, FFAR2, CEACAM5, PLD1, ANKRD26, ZNF483, TSC22D1, TREX1, XDH, IL6ST, FHL1, SOX15, GDF9, STEAP4, ABHD17C, HOXA6, TRIM3, ETV6, ROMO1, HPSE, ESPNL, TNS3, CCDC88C, TMEM208, WNT9A, ATRX, TNFAIP2, SLC39A3, FAM149A, NKD2, FNDC3B

Column: mbc-34-ar89-s004.xlsx-MA_Plot-Name
Caption: Click here for additional data file
Genes (112): TNC, SACK1H, KRT6C, FRMD3, EFNB2, TTBK2, ARHGAP35, FSCN1, TTLL1, FHL1, RHOD, ITGA7, RGS14, RNF19A, TRIP6, FN1, JAK1, WASHC2C, PHIP, DPYSL2, SVIL, PHACTR4, SIPA1L1, APC2, BRWD3, TRIM36, CLIC4, WIPF3, CDH5, DCLK2, ANKRD53, SPTB, HPSE, IFT172, RHOBTB3, CKAP5, IGF2R, COL13A1, LPP, UTRN, TPGS1, SRGAP2, PDLIM3, ATRX, SORBS2, NF1, PPARGC1B, JMY, AFAP1, FGD4, TPM1, PPP1R9A, FZD3, MSLN, TGFB3, MYO1B, SCARB2, HSPG2, HOOK1, NUAK2, EPHA1, SYNE2, CCP110, PCM1, SERPINE1, ARHGAP10, SDC4, TIAM2, SH3PXD2B, MSRB2, CCL28, DOCK7, DNAH5, KLHL24, CHMP3, CDKN2A, ICAM1, BRWD1, ARHGAP31, CAVIN3, CNTLN, AKAP9, CLMN, RIPOR2, ITGB8, ALKBH6, DYNC1H1, STRIP2, E2F4, PTPRK, ITGAV, DEF6, FERMT2, BCL2L11, TRPM7, TRIM37, TMOD1, ITGB6, GNA13, ARHGAP26, ESPNL, RBM14, ZMYM4, TLNRD1, CCSER2, TNS3, FHDC1, L1CAM, MYH10, RFLNB, FITM2, CCDC88C

Column: mbc-34-ar89-s005.xlsx-Sheet1-Name
Caption: Click here for additional data file
Genes (13): MYO1B, TNS3, ITGAV, RHOD, FHDC1, SVIL, FN1, SDC4, JAK1, L1CAM, HSPG2, ICAM1, FSCN1
